Gene lists read by software from the paper's tables and supplementary files (Rummagene). Names were converted to human gene symbols, whatever the organism studied; row order is not kept.

Genes (12): BAX, BCL2L11, BCLAF1, CDC34, CDKN1B, FZD8, NFKB1, PEA15, PTEN, RELA, RIPK2, TGFB1
Column: 41598_2018_Article_38214.nxml--Unnamed_2
Caption: 10 minutes, 40 cycles of 95 °C for DNA denaturation, and 55 °C for **3**  List of gene name, accession number, and sequence of the primers used in the real-time qPCR analysisSNAILPLK-1NF-κBCDKN1BGAPDHCTB

Paper: PMC6367486
